Paper: PMC13564482
Gene lists read by software from the paper's tables and supplementary files (Rummagene). Names were converted to human gene symbols, whatever the organism studied; row order is not kept.

Column: v1.xml-Table_3-No
Genes (19): FAU, HTR1E, PSMD1, RPS13, RPS15, RPS16, RPS17, RPS18, RPS19, RPS20, RPS21, RPS23, RPS24, RPS25, RPS26, RPS27, RPS28, RPS29, RPS5
